Paper: PMC5652707
Source: Rummagene, which extracts columns of genes from supplementary tables. Genes are given as human symbols even where the study used another organism, and not in the table's order.

Column: oncotarget-08-76305-s002.xlsx-DEGs-Gene_symbol
Caption: 981probes were screened out at the delta = 2.44 with the FDR<0.1% (Figure 2A) (**Supplementary Table 1**)
Genes (731): IGFBP3 VPS13B SPRYD4 DROSHA KIFC3 SLC39A10 EGR1 MELK SLC22A5 PARP12 ACKR5 EPHX2 PABIR2 MARCO PABPC1 BTBD16 LIFR NKRF CLIC4 CLTRN MPC1 ZNF746 CCBE1 LNPEP SAMHD1 MAPK1IP1L AKR1B10 SRD5A2 IL33 RBMX2 RBP7 DBH GDF2 CASC3 CELA3B DOCK9 HSP90AA1 SLC39A14 SLC31A1 SOS1 USP14 HNRNPU DENND5A SLC25A47 PHF10 DEFA3 CD34 SON EPHB3 SIN3B CCDC61 FAT1 ZER1 THSD4 SLC7A2 CBY2 ADGRG7 TRIM11 C1orf216 AQP12B DIP2A AADAT ZFYVE26 FLVCR1 TLK2 SARDH ASXL2 ALMS1 PRKD2 SUCLG2 UBD ACACB RIC3 FREM1 ARL15 ZNF263 CXCL12 EBF1 SCAMP1 FXR1 FCN3 ADAR CHN2 MFAP3L COL15A1 ZDHHC19 IDI1 MUC6 VWF APOBEC3B WNT2 CAMSAP2 CNTN3 ERICH1 ZC3H8 SLC26A6 DNM1L AVPR1A PNP ARMC1 OASL CLEC1B RNF213 ANKRD55 FBXO44 B3GNT2 CRIPT ORM2 ZNF532 KDM3B POGK PHF20L1 ZNF490 UBR5 LYRM2 LY6E ADGRB3 PURA CBLL1 DPYD DIP2C CNDP1 NUB1 MRPS21 SLC8A1 FAM50A PNPLA4 PTTG1 CD164 BBOX1 ATP6V0E1 CSNK1G3 LEF1 UHRF2 PAMR1 CASP2 PDCD5 ZNF581 BMX KDM8 SMARCA4 HHIP RSPO3 AURKA SMCR8 IFI44 MED29 HPX ZNF623 PROS1 SHTN1 HAO2 MBTPS2 ZNF286A C1RL ADRA1A MAP7 GATA4 MT1E TFPI2 VNN1 ALLC ANKRD27 KLF3 MYL12B RUMY1 ENO3 RAB3GAP2 DERA CKAP2 SRPK1 ALPL MT1X ECRG4 ABHD6 ETFDH DNASE1L3 ZSCAN29 CTDSP2 HARS2 NOM1 CTBS ANGPTL6 COMMD4 MAP2 CFP MSRA THEM4 TPR DLGAP5 TJP1 PICALM GBA3 DEFA1 ZNF322 PBXIP1 IP6K2 STAT2 GM2A KIF3A TRIO ATG12 GPC3 RBBP5 PLCD3 KPNA2 FOXP1 KANSL3 TAOK1 MID1 DDX10 EDIL3 RLIM PEG3 TSNAX E2F3 LIPC NECAB3 KRTCAP3 ZNF398 C6orf62 ARHGAP10 FOXJ3 LINGO3 BMPER TRIM38 SFRP1 NHSL1 IL13RA2 NTF3 CNTLN MICB JCAD NVL ASH2L PPP1R1A ANXA10 NEK2 DPP8 COP1 AIG1 ZNF502 PLAC8 PTH1R CCT3 SPATS2 MORC2 RALBP1 ATAD2 CCNA2 PNO1 HMGN4 F11 HLA-B XDH BRCC3 NBR1 CHST4 HTATIP2 TMEM267 RTN1 TENM1 NPNT ADH6 PDLIM5 SETD9 TDRD7 SMAD2 COLEC10 KAZN CCNB1 RAD21 MANEAL PLCL1 RRM2 APOF SLC17A2 LCAT NAT2 R3HDM1 HLA-A TRIM56 TRAF5 INTS10 PSMD4 MTR PSAT1 PTBP3 GON4L SACK1H DIRAS3 ANKIB1 DGKH TARBP1 EIF4G3 CENPL NCOR1 GABRE SLC3A1 TTC13 STAB1 MT1H FAM169A TTF1 SLC38A4 CAP2 GNPAT HBA2 SLC9A6 AQP3 NPY1R VAMP1 CD300LB LRRC37A3 CYP1A2 COX20 CSPP1 KBTBD11 C8B SLC39A8 SHMT2 GSPT2 GNAO1 AAK1 ADAMTS13 IFT43 SNCA PLGLB1 ADD2 NCOA6 TBCE CMTM1 AGO2 YWHAB IFIT2 MMP17 DCTD IFI27 CLEC4G RIPOR3 TRIB1 RNF115 BPTF RASAL2 FRS2 PPP2CB UBE2Z IFNAR1 GMNN MTPAP FOXK2 DNM3 EIF2S3 OSBPL3 LILRA2 EFNA5 ZNF747 FAM20B TNKS2 ZFYVE21 PODXL XPO7 PABPC3 TLR4 RACGAP1 RNF130 LRRC8D MAN1C1 GPD1 ELK4 CMTR1 XPO1 DNAJC12 ENTPD1 B3GALNT2 DSTYK PPP4R1 GABBR1 LYVE1 IL1RAP TBXA2R ZNF287 PPFIBP1 SETD2 MSL1 PHGDH COMT TMEM245 NDRG3 VGLL4 CCDC93 GLUD2 PGM1 NR1H4 PIAS1 LIN7C DNAJC25-GNG10 YWHAG CENPF ESR1 ZNF528 PKHD1 SRPK2 MCM3AP ACADS ZNF347 ALB ATF6 PLPP3 PLA2G4C STC1 ADAMTSL3 MT2A DTNA SETDB1 HMMR THOC2 ZFP62 RNF34 G3BP1 MOGAT2 MYOM2 GALNT10 RO60 MDK NUP133 NPC1L1 CCDC34 PSMB4 PTGS2 OFD1 MACROH2A1 ABCC5 ZKSCAN8 ASPM CARHSP1 TOP2A PDCD11 EXOC2 GNA14 ANKS4B MT1HL1 MYOM3 CRYGC SCGB3A1 CEP68 CEP350 GCHFR TCIM UGP2 RWDD1 SLC4A1AP PZP SMG7 IFITM10 CRHBP MAPT FAHD2A SEPTIN6 EZH2 YLPM1 ERMP1 ALDH8A1 TEFM PRKDC UBQLN4 RIMOC1 HSBP1L1 NEDD4L IGFALS ANLN TSPAN1 APOA5 MDM4 DCTN4 RAB10 KHDRBS1 CD82 CFAP251 SLU7 RBM47 CEACAM21 FOLH1 COG2 UXS1 TMEM106C TAOK3 DBT INHBC MAN1A1 TMEM37 INPP5A LEFTY1 YWHAZ DOK6 XPR1 MFSD6 CEP83 SLC25A28 CADM1 FCN2 SAP30L SDHB DDX20 APH1A NDC80 GATD3 MEFV NIPBL CDKN2A AHCTF1 TIMD4 CLRN3 CIDEB GPBP1 SUPV3L1 NDRG2 ASPG MASP1 MYO5A PPP1R1C IGF2BP2 RALGAPB ATOX1 APOH PLVAP CXCL14 DEFA1B CCL15 SATB2 WASHC2C STAT1 SLCO4C1 IL17RC MEP1B CCNB2 DACH1 NCOA2 CLEC4M KLF7 SFXN5 ERLIN1 ST6GAL2 MT1F ZNF397 ABCC9 ACP4 EPOR ZBTB33 IVD RABGAP1 TP53BP2 ZNF862 SFSWAP SEC14L4 UBE2D2 TLN1 GPRC5B ZAN DNAJC6 SLC19A3 PHLDB2 CHD7 GOLPH3L PTGR3 OSM TAP1 COL4A1 CLU ITLN1 BUB3 DUT OIT3 P3H2 PPOX SYT9 FERMT2 BRAP LARP4B ZZEF1 MYCN GMPS CD5L PHF20 MPDU1 PEAK1 GPM6A SHMT1 RFX5 RC3H2 NFE2L1 CDKN3 EXOC4 BCHE MYBL1 C17orf58 GTF3C3 YTHDF3 EXOSC10 PLPBP PI4KB TUBGCP2 PDGFA GPHN MAP2K1 TM2D2 TINAGL1 ROBO1 HLA-C UBAP2L PLSCR4 MTHFS BST2 PRKAB1 SKP1 PAIP2B RCAN1 RXFP1 DGAT2 AGMAT ISG15 ITGA6 RHEB HLA-F CDKN2B EHD3 TAPT1 ZBTB37 AKIP1 VIPR1 SAFB2 LRRN3 EXOC3L1 ATF5 UQCR10 TSPAN12 PRKRIP1 RC3H1 ABAT SLITRK6 FOS CETP IFI6 DNAJC25 KCNN2 ICE1 GLYR1 MTHFD2L OTUD6B LPA GNB1 SMARCC1 SLC25A37 C8A AGPAT1 GHR AQP7 TBC1D31 AGXT2 TCTN2 HSPBAP1 MT1M PRKAR2B PRRC2C TSPAN7 RAB3D ZNF354C ARID4B PDCD6 GNB4 CDC5L UBE2A LRTOMT ABL2 SARAF TPD52L1 ZBTB35 ACBD6 SLC35D1 CYTH2 KCNH7 ECM1 DCAF11 IER2 SYTL5 METTL3 ZNF281 STEAP3 MT1G MX1 CUL4B NTAQ1 ZEB2 KIF14 GYG2 GPR158 PPP1R35 CNOT4 CCAR1 ACSM3 ACAA2 SLC12A7 POLR3A PBLD GALNT11 AZGP1 ST20-MTHFS NOAZFP TSLP LAMP3 BCL2L13 RBM22 PRC1 MAGI3 ASH1L VPS45 LENG8 RRAGC RASSF4 UBE2D4 WASHC1 PIK3R3 TTC21B STAB2 TCERG1 CSNK1G1 TRIM52 MCC CAMLG LRP11 AREL1

Column: oncotarget-08-76305-s003.xlsx-Sheet1-ZNF521
Caption: gene sets in GSEA to confirm the enrichment of G2/M checkpoint or related process (**Supplementary Table 2**)
Genes (13): ACTR1A PHOX2B CDK7 CCNA2 CDK2 CDK5RAP3 PKMYT1 ZNF613 EGR1 USP47 CHEK1 AURKA H2AX

Column: oncotarget-08-76305-s003.xlsx-Sheet1-HMGB3
Caption: gene sets in GSEA to confirm the enrichment of G2/M checkpoint or related process (**Supplementary Table 2**)
Genes (13): MNAT1 NEK11 ATF5 PVALB TOP2A PBK WNT10B AKAP9 CCNA2 CDC25C NBN DBF4 RCC2

Column: oncotarget-08-76305-s003.xlsx-Sheet1-CDC27
Caption: gene sets in GSEA to confirm the enrichment of G2/M checkpoint or related process (**Supplementary Table 2**)
Genes (13): HMGA2 CTNNAL1 KIF14 SMARCD3 TOP2A CDK2 CLSPN CHEK1 PPP1R12B KBTBD2 PLK1 METTL9 TAOK3

Column: oncotarget-08-76305-s003.xlsx-Sheet1-PRR11
Caption: gene sets in GSEA to confirm the enrichment of G2/M checkpoint or related process (**Supplementary Table 2**)
Genes (13): ATM WEE1 CDC7 NPM1 CCNA2 TRIB3 CEP70 CHEK2 HUS1B CCNB2 KIF22 ILDR1 CDK7

Column: oncotarget-08-76305-s003.xlsx-Sheet1-TOMM34
Caption: gene sets in GSEA to confirm the enrichment of G2/M checkpoint or related process (**Supplementary Table 2**)
Genes (13): SIN3A MRE11 NBN CLSPN PRKAR2B GDF3 SYF2 HUS1 TUBGCP3 SAP30 CENPA XPO1 PURB

Column: oncotarget-08-76305-s003.xlsx-Sheet1-RBM8A
Caption: gene sets in GSEA to confirm the enrichment of G2/M checkpoint or related process (**Supplementary Table 2**)
Genes (11): CDKN2A HMGA2 VPS4B TAOK1 CCNA2 PPP1R12B DCTN2 MCM2 GPT2 CDK5RAP3 BIRC5

Column: oncotarget-08-76305-s003.xlsx-Sheet1-WSB1
Caption: gene sets in GSEA to confirm the enrichment of G2/M checkpoint or related process (**Supplementary Table 2**)
Genes (13): TNPO2 CDC20 AURKA CCNA1 TAOK2 CAST SPHK1 CDK4 MRE11 CETN2 HUS1B MCM3 PBX1

Column: oncotarget-08-76305-s003.xlsx-Sheet1-ZMYM1
Caption: gene sets in GSEA to confirm the enrichment of G2/M checkpoint or related process (**Supplementary Table 2**)
Genes (13): CCNB1 PLK1 CCND1 GTSE1 ADGRG6 GPR132 MAPKAPK2 PRKAG1 SYF2 MCM4 PLK4 MYBL2 SFI1

Column: oncotarget-08-76305-s003.xlsx-Sheet1-CNTROB
Caption: gene sets in GSEA to confirm the enrichment of G2/M checkpoint or related process (**Supplementary Table 2**)
Genes (13): SYF2 CCN1 TTK BLM TRIM69 CCNH SDCCAG8 BRD4 MCM5 DENND2D RBBP8 PLCB1 HUS1

Column: oncotarget-08-76305-s003.xlsx-Sheet1-CCDC99
Caption: gene sets in GSEA to confirm the enrichment of G2/M checkpoint or related process (**Supplementary Table 2**)
Genes (12): PKMYT1 CTH MCM6 TPD52L1 CDKN2C PRC1 TUBGCP2 STOX1 TAOK3 HUS1 CCNB3 BRCC3

Column: oncotarget-08-76305-s003.xlsx-Sheet1-CKS2
Caption: gene sets in GSEA to confirm the enrichment of G2/M checkpoint or related process (**Supplementary Table 2**)
Genes (12): MACROH2A1 KIF11 CCNA2 CBS ATM MCM7 H2AC8 CEP43 CLASP1 CCNB2 APP NFIC

Column: oncotarget-08-76305-s003.xlsx-Sheet1-HPS4
Caption: gene sets in GSEA to confirm the enrichment of G2/M checkpoint or related process (**Supplementary Table 2**)
Genes (12): RAB11A NUSAP1 CEP250 CSNK1D ANLN HMGA2 CDC25A IL24 CAMK2D SIX6 ATM BLM

Column: oncotarget-08-76305-s003.xlsx-Sheet1-FOXM1
Caption: gene sets in GSEA to confirm the enrichment of G2/M checkpoint or related process (**Supplementary Table 2**)
Genes (11): ATR DCTN3 CDC7 WNT10B TMEM79 CDC25B CKS2 VPS25 TAOK3 CORO1C NBN

Column: oncotarget-08-76305-s003.xlsx-Sheet1-CDC25B
Caption: gene sets in GSEA to confirm the enrichment of G2/M checkpoint or related process (**Supplementary Table 2**)
Genes (12): DET1 TUBGCP5 MACROH2A1 GMNN GPR132 SYF2 KIF2C CDC25C MCM10 JRKL PPM1D CDK4

Column: oncotarget-08-76305-s003.xlsx-Sheet1-MKI67
Caption: gene sets in GSEA to confirm the enrichment of G2/M checkpoint or related process (**Supplementary Table 2**)
Genes (11): DBF4B CDKN1A SCUBE2 RAD1 API5 MKI67 CDK5RAP3 CEP350 NEDD1 DTL HSPA2

Column: oncotarget-08-76305-s003.xlsx-Sheet1-QRICH1
Caption: gene sets in GSEA to confirm the enrichment of G2/M checkpoint or related process (**Supplementary Table 2**)
Genes (11): HUS1B BLM MND1 SPCS3 AURKB CDK5RAP2 FHL1 ZNF490 RAD9A NPM1 CSNK1D

Column: oncotarget-08-76305-s003.xlsx-Sheet1-MLLT4
Caption: gene sets in GSEA to confirm the enrichment of G2/M checkpoint or related process (**Supplementary Table 2**)
Genes (11): RAD17 CLIC6 CSNK1E SNRPA1 MRE11 RAD51C CDK5RAP3 LATS1 MUC1 PLK1 TPX2

Column: oncotarget-08-76305-s003.xlsx-Sheet1-RASGEF1A
Caption: gene sets in GSEA to confirm the enrichment of G2/M checkpoint or related process (**Supplementary Table 2**)
Genes (9): CIITA ATF4 DCTN1 PCYOX1 TAF2 RFC2 SMC4 FZR1 USP47

Column: oncotarget-08-76305-s003.xlsx-Sheet1-LRRC17
Caption: gene sets in GSEA to confirm the enrichment of G2/M checkpoint or related process (**Supplementary Table 2**)
Genes (9): PLK1 TUBB6 DYNC1H1 TUBB NNMT XK SIN3A RFC3 BUB1

Column: oncotarget-08-76305-s003.xlsx-Sheet1-HMMR
Caption: gene sets in GSEA to confirm the enrichment of G2/M checkpoint or related process (**Supplementary Table 2**)
Genes (9): CALM3 LIX1L DYNC1I2 NLGN1 NEK6 PLEKHB2 ATF5 RFC4 CENPF

Column: oncotarget-08-76305-s003.xlsx-Sheet1-NEK2
Caption: gene sets in GSEA to confirm the enrichment of G2/M checkpoint or related process (**Supplementary Table 2**)
Genes (9): E2F1 CLSPN BABAM2 DKK1 BRD8 AKAP8 RACGAP1 SGSH RFC5

Column: oncotarget-08-76305-s003.xlsx-Sheet1-GTSE1
Caption: gene sets in GSEA to confirm the enrichment of G2/M checkpoint or related process (**Supplementary Table 2**)
Genes (9): E2F3 DET1 RPA1 BRD4 AKAP9 ARMC1 TNPO1 BRCA1 CENPE

Column: oncotarget-08-76305-s003.xlsx-Sheet1-ERN2
Caption: gene sets in GSEA to confirm the enrichment of G2/M checkpoint or related process (**Supplementary Table 2**)
Genes (9): ALMS1 KIF23 EEF2KMT CCND1 CLSPN RPA2 TUBB RAB27A BUB3

Column: oncotarget-08-76305-s003.xlsx-Sheet1-OIT3
Caption: gene sets in GSEA to confirm the enrichment of G2/M checkpoint or related process (**Supplementary Table 2**)
Genes (9): RAB11A CRTAP CDK7 STIL RPA3 CDC20 UBE2C CDC14B CEP164

Column: oncotarget-08-76305-s003.xlsx-Sheet1-RNF126
Caption: gene sets in GSEA to confirm the enrichment of G2/M checkpoint or related process (**Supplementary Table 2**)
Genes (9): TIMP4 BRSK1 MCM6 WEE1 FHL1 NDUFAB1 MELK HMGB2 MAPRE1

Column: oncotarget-08-76305-s003.xlsx-Sheet1-SS18
Caption: gene sets in GSEA to confirm the enrichment of G2/M checkpoint or related process (**Supplementary Table 2**)
Genes (7): RPL31 NCAPH MCM3 CEP78 H1-2 MRE11 CDC7

Column: oncotarget-08-76305-s003.xlsx-Sheet1-NCOA5
Caption: gene sets in GSEA to confirm the enrichment of G2/M checkpoint or related process (**Supplementary Table 2**)
Genes (8): C5 MCM8 NDC1 ASXL1 PTTG1 CLASP1 DYNLL1 PKIA

Column: oncotarget-08-76305-s003.xlsx-Sheet1-GAS2L3
Caption: gene sets in GSEA to confirm the enrichment of G2/M checkpoint or related process (**Supplementary Table 2**)
Genes (8): TP53 RABGEF1 KIF4A CXCL14 ARHGAP24 TUBG2 CSNK1E CCNB1

Column: oncotarget-08-76305-s003.xlsx-Sheet1-SPAG5
Caption: gene sets in GSEA to confirm the enrichment of G2/M checkpoint or related process (**Supplementary Table 2**)
Genes (8): STAT1 DBF4B CCNB2 IFNLR1 HSP90AA1 LARP6 ESPL1 GADD45A

Column: oncotarget-08-76305-s003.xlsx-Sheet1-BIRC2
Caption: gene sets in GSEA to confirm the enrichment of G2/M checkpoint or related process (**Supplementary Table 2**)
Genes (8): MNAT1 CDC6 ABHD14B RINT1 GALNT2 H2AC25 TERF1 MAD2L1

Column: oncotarget-08-76305-s003.xlsx-Sheet1-GAS6
Caption: gene sets in GSEA to confirm the enrichment of G2/M checkpoint or related process (**Supplementary Table 2**)
Genes (7): NDE1 HUS1 CIRBP NR3C1 PDE4C NEK2 CDC25A

Column: oncotarget-08-76305-s003.xlsx-Sheet1-RAD51C
Caption: gene sets in GSEA to confirm the enrichment of G2/M checkpoint or related process (**Supplementary Table 2**)
Genes (8): PCNT TNFSF14 CDC25C GAS1 NUMA1 KIF22 ARHGAP9 CENPF

Column: oncotarget-08-76305-s003.xlsx-Sheet1-NCAPD2
Caption: gene sets in GSEA to confirm the enrichment of G2/M checkpoint or related process (**Supplementary Table 2**)
Genes (7): ZNF658 HMMR PAFAH1B1 LIMK1 TAOK3 PHLDA1 RANGAP1

Column: oncotarget-08-76305-s003.xlsx-Sheet1-TLE3
Caption: gene sets in GSEA to confirm the enrichment of G2/M checkpoint or related process (**Supplementary Table 2**)
Genes (7): IFRD1 RAD51C UBB MAD2L1 CDKN3 PCM1 TMC8

Column: oncotarget-08-76305-s003.xlsx-Sheet1-TXNRD1
Caption: gene sets in GSEA to confirm the enrichment of G2/M checkpoint or related process (**Supplementary Table 2**)
Genes (7): CDC25A PCNT PPP2R2A BOLA1 NEK10 GNG11 SACK1D

Column: oncotarget-08-76305-s003.xlsx-Sheet1-ZFX
Caption: gene sets in GSEA to confirm the enrichment of G2/M checkpoint or related process (**Supplementary Table 2**)
Genes (7): PSAT1 PRAC1 ATM PRKACA H2AX PLK1 MELK

Column: oncotarget-08-76305-s003.xlsx-Sheet1-TPX2
Caption: gene sets in GSEA to confirm the enrichment of G2/M checkpoint or related process (**Supplementary Table 2**)
Genes (7): AK7 KCNH5 CDC25B CEP192 FOXM1 NRAS NUCKS1

Column: oncotarget-08-76305-s003.xlsx-Sheet1-SGOL2
Caption: gene sets in GSEA to confirm the enrichment of G2/M checkpoint or related process (**Supplementary Table 2**)
Genes (7): ABCB1 PPP2R1A CCNA2 HSP90AA1 IQGAP3 RPL3 PLK4

Column: oncotarget-08-76305-s003.xlsx-Sheet1-ORAOV1
Caption: gene sets in GSEA to confirm the enrichment of G2/M checkpoint or related process (**Supplementary Table 2**)
Genes (7): RASIP1 CDC6 MAPRE1 DDIT3 PRKACA RNASEH2B CCDC107

Column: oncotarget-08-76305-s003.xlsx-Sheet1-KIAA0182
Caption: gene sets in GSEA to confirm the enrichment of G2/M checkpoint or related process (**Supplementary Table 2**)
Genes (7): CCNF LAPTM5 CEP72 CEP192 CTPS1 PHOX2B KIF11

Column: oncotarget-08-76305-s003.xlsx-Sheet1-TACC3
Caption: gene sets in GSEA to confirm the enrichment of G2/M checkpoint or related process (**Supplementary Table 2**)
Genes (7): ZFAND1 SMARCD3 MCM5 CDK5RAP2 RGS3 ASPM CDKN2B

Column: oncotarget-08-76305-s003.xlsx-Sheet1-FRZB
Caption: gene sets in GSEA to confirm the enrichment of G2/M checkpoint or related process (**Supplementary Table 2**)
Genes (7): LMNB1 HMGA2 PPP2R1A FAP PRKAR2B SV2B PRKCZ

Column: oncotarget-08-76305-s003.xlsx-Sheet1-KIF5B
Caption: gene sets in GSEA to confirm the enrichment of G2/M checkpoint or related process (**Supplementary Table 2**)
Genes (7): GP2 SSNA1 CPAP IGBP1 NBN NMB E2F3

Column: oncotarget-08-76305-s003.xlsx-Sheet1-PTP4A1
Caption: gene sets in GSEA to confirm the enrichment of G2/M checkpoint or related process (**Supplementary Table 2**)
Genes (7): NDUFA9 LCK RCC2 KIF15 TUBG1 PCM1 KIFC1

Column: oncotarget-08-76305-s003.xlsx-Sheet1-PRPSAP1
Caption: gene sets in GSEA to confirm the enrichment of G2/M checkpoint or related process (**Supplementary Table 2**)
Genes (7): CHEK2 CHEK1 GALNT3 PRKCQ WEE1 CASP3 MTHFD2

Column: oncotarget-08-76305-s003.xlsx-Sheet1-BUB1
Caption: gene sets in GSEA to confirm the enrichment of G2/M checkpoint or related process (**Supplementary Table 2**)
Genes (7): VPS4B THRA DNAL1 WNT10B NSD2 XPO1 WSB1

Column: oncotarget-08-76305-s003.xlsx-Sheet1-DUSP4
Caption: gene sets in GSEA to confirm the enrichment of G2/M checkpoint or related process (**Supplementary Table 2**)
Genes (7): WEE1 DNASE2 KYNU HMGB3 YWHAE STOX1 CIP2A

Column: oncotarget-08-76305-s003.xlsx-Sheet1-CNOT10
Caption: gene sets in GSEA to confirm the enrichment of G2/M checkpoint or related process (**Supplementary Table 2**)
Genes (7): HLA-DRA HMMR MAD2L1 APP CSNK2A2 DBF4 YWHAG

Column: oncotarget-08-76305-s003.xlsx-Sheet1-FYN
Caption: gene sets in GSEA to confirm the enrichment of G2/M checkpoint or related process (**Supplementary Table 2**)
Genes (7): CEP152 RPL12 ENTPD5 LSM6 TACC3 ALMS1 PBX1

Column: oncotarget-08-76305-s003.xlsx-Sheet1-TXNDC9
Caption: gene sets in GSEA to confirm the enrichment of G2/M checkpoint or related process (**Supplementary Table 2**)
Genes (6): NEDD4L TUBB MCM2 LENG1 CEP76 CEP250

Column: oncotarget-08-76305-s003.xlsx-Sheet1-THRAP3
Caption: gene sets in GSEA to confirm the enrichment of G2/M checkpoint or related process (**Supplementary Table 2**)
Genes (6): CEP290 CDKN2C B3GALT6 KLF6 TFRC FBXW11

Column: oncotarget-08-76305-s003.xlsx-Sheet1-USP13
Caption: gene sets in GSEA to confirm the enrichment of G2/M checkpoint or related process (**Supplementary Table 2**)
Genes (6): YWHAG TACSTD2 KIF5B CDKN1B CEP63 RPS17

Column: oncotarget-08-76305-s003.xlsx-Sheet1-SUV420H1
Caption: gene sets in GSEA to confirm the enrichment of G2/M checkpoint or related process (**Supplementary Table 2**)
Genes (6): CEP70 MID1IP1 ANXA1 FANCC TPX2 FZR1

Column: oncotarget-08-76305-s003.xlsx-Sheet1-PPP1R10
Caption: gene sets in GSEA to confirm the enrichment of G2/M checkpoint or related process (**Supplementary Table 2**)
Genes (6): SCLY NASP RHAG CCNB2 PCED1A OFD1

Column: oncotarget-08-76305-s003.xlsx-Sheet1-PBK
Caption: gene sets in GSEA to confirm the enrichment of G2/M checkpoint or related process (**Supplementary Table 2**)
Genes (6): TUBGCP6 DYNC1H1 ZNF587 RPL10A PHIP STAG1

Column: oncotarget-08-76305-s003.xlsx-Sheet1-DR1
Caption: gene sets in GSEA to confirm the enrichment of G2/M checkpoint or related process (**Supplementary Table 2**)
Genes (6): HSPA5 MGAT2 TYRP1 SSNA1 CKAP5 GINS2

Column: oncotarget-08-76305-s003.xlsx-Sheet1-BMP2
Caption: gene sets in GSEA to confirm the enrichment of G2/M checkpoint or related process (**Supplementary Table 2**)
Genes (6): PTTG2 NOSTRIN DYNLL1 FBXO5 USH1C AURKB

Column: oncotarget-08-76305-s003.xlsx-Sheet1-CDC20
Caption: gene sets in GSEA to confirm the enrichment of G2/M checkpoint or related process (**Supplementary Table 2**)
Genes (6): POLQ TFAP2A TPCN2 IER3 CCNA2 CCNH

Column: oncotarget-08-76305-s003.xlsx-Sheet1-IDI2
Caption: gene sets in GSEA to confirm the enrichment of G2/M checkpoint or related process (**Supplementary Table 2**)
Genes (6): EZH2 CCNA1 WDR62 KHDRBS1 FAM3C BAG1

Column: oncotarget-08-76305-s003.xlsx-Sheet1-ODF2
Caption: gene sets in GSEA to confirm the enrichment of G2/M checkpoint or related process (**Supplementary Table 2**)
Genes (6): CCNB1IP1 CCNB1 RAD21 PCNA CFLAR NES

Column: oncotarget-08-76305-s003.xlsx-Sheet1-ANP32B
Caption: gene sets in GSEA to confirm the enrichment of G2/M checkpoint or related process (**Supplementary Table 2**)
Genes (6): OPTN HSPA2 STMN1 CCNH RPS2 CCNB1

Column: oncotarget-08-76305-s003.xlsx-Sheet1-CFLAR
Caption: gene sets in GSEA to confirm the enrichment of G2/M checkpoint or related process (**Supplementary Table 2**)
Genes (6): PDZD7 SUV39H1 LMNB1 MASTL EEF2 PKMYT1

Column: oncotarget-08-76305-s003.xlsx-Sheet1-CENPA
Caption: gene sets in GSEA to confirm the enrichment of G2/M checkpoint or related process (**Supplementary Table 2**)
Genes (6): E2F1 CBX5 IL12RB2 ODF2 CCNB2 NEURL2

Column: oncotarget-08-76305-s003.xlsx-Sheet1-HSPA8
Caption: gene sets in GSEA to confirm the enrichment of G2/M checkpoint or related process (**Supplementary Table 2**)
Genes (6): POLR2A CHEK1 GCHFR CHAF1A SORL1 CEP135

Column: oncotarget-08-76305-s003.xlsx-Sheet1-FAM64A
Caption: gene sets in GSEA to confirm the enrichment of G2/M checkpoint or related process (**Supplementary Table 2**)
Genes (6): YIF1B CEP164 ARL4A HERPUD1 CEP57 NOLC1

Column: oncotarget-08-76305-s003.xlsx-Sheet1-DNAJB1
Caption: gene sets in GSEA to confirm the enrichment of G2/M checkpoint or related process (**Supplementary Table 2**)
Genes (5): GCLM CKAP5 AIG1 GSPT1 ACTR1A

Column: oncotarget-08-76305-s003.xlsx-Sheet1-INADL
Caption: gene sets in GSEA to confirm the enrichment of G2/M checkpoint or related process (**Supplementary Table 2**)
Genes (5): CDC25A BUB3 UBE2C ELOA EPRS1

Column: oncotarget-08-76305-s003.xlsx-Sheet1-CKAP5
Caption: gene sets in GSEA to confirm the enrichment of G2/M checkpoint or related process (**Supplementary Table 2**)
Genes (6): SMC1A SPARC BRSK2 CDC25B MET PER2

Column: oncotarget-08-76305-s003.xlsx-Sheet1-MATN2
Caption: gene sets in GSEA to confirm the enrichment of G2/M checkpoint or related process (**Supplementary Table 2**)
Genes (6): CDC25C PRTFDC1 CEP72 ILF3 PSRC1 EIF2S1

Column: oncotarget-08-76305-s003.xlsx-Sheet1-LMNA
Caption: gene sets in GSEA to confirm the enrichment of G2/M checkpoint or related process (**Supplementary Table 2**)
Genes (5): CDC7 P2RY2 MNAT1 LRP3 AP3D1

Column: oncotarget-08-76305-s003.xlsx-Sheet1-TNPO1
Caption: gene sets in GSEA to confirm the enrichment of G2/M checkpoint or related process (**Supplementary Table 2**)
Genes (5): SMOX NBPF10 INCENP BTRC ELAC1

Column: oncotarget-08-76305-s003.xlsx-Sheet1-UBE2D3
Caption: gene sets in GSEA to confirm the enrichment of G2/M checkpoint or related process (**Supplementary Table 2**)
Genes (5): HLA-E RAMP1 DCTN3 MID1 CKS1B

Column: oncotarget-08-76305-s003.xlsx-Sheet1-ITPR1
Caption: gene sets in GSEA to confirm the enrichment of G2/M checkpoint or related process (**Supplementary Table 2**)
Genes (5): DCN CKAP2 DCTN1 GGT6 EXO1

Column: oncotarget-08-76305-s003.xlsx-Sheet1-ZC3HC1
Caption: gene sets in GSEA to confirm the enrichment of G2/M checkpoint or related process (**Supplementary Table 2**)
Genes (5): H2AZ1 RBM3 CCN4 BACH1 PSMA2

Column: oncotarget-08-76305-s003.xlsx-Sheet1-CCNB2
Caption: gene sets in GSEA to confirm the enrichment of G2/M checkpoint or related process (**Supplementary Table 2**)
Genes (5): KATNA1 TCF7L1 TFDP1 CEP290 TBX18

Column: oncotarget-08-76305-s003.xlsx-Sheet1-RANGAP1
Caption: gene sets in GSEA to confirm the enrichment of G2/M checkpoint or related process (**Supplementary Table 2**)
Genes (5): CEP43 SGCD CCND1 PGLS CEP76

Column: oncotarget-08-76305-s003.xlsx-Sheet1-SRF
Caption: gene sets in GSEA to confirm the enrichment of G2/M checkpoint or related process (**Supplementary Table 2**)
Genes (5): PAFAH1B1 MLANA JPT1 EMP1 EIF5A2

Column: oncotarget-08-76305-s003.xlsx-Sheet1-TRIP13
Caption: gene sets in GSEA to confirm the enrichment of G2/M checkpoint or related process (**Supplementary Table 2**)
Genes (5): LBR MT1F BUB1 PLK3 SMC4

Column: oncotarget-08-76305-s003.xlsx-Sheet1-TSN
Caption: gene sets in GSEA to confirm the enrichment of G2/M checkpoint or related process (**Supplementary Table 2**)
Genes (5): HUS1 CPAP BTNL9 ZNF277 CERK

Column: oncotarget-08-76305-s003.xlsx-Sheet1-ANP32E
Caption: gene sets in GSEA to confirm the enrichment of G2/M checkpoint or related process (**Supplementary Table 2**)
Genes (5): ZBED3 TOP1 TTF2 MPP4 FBXL7

Column: oncotarget-08-76305-s003.xlsx-Sheet1-KIF14
Caption: gene sets in GSEA to confirm the enrichment of G2/M checkpoint or related process (**Supplementary Table 2**)
Genes (5): AMPD3 STIL FBXL15 SUCLG2 SOD2

Column: oncotarget-08-76305-s003.xlsx-Sheet1-ARL6IP1
Caption: gene sets in GSEA to confirm the enrichment of G2/M checkpoint or related process (**Supplementary Table 2**)
Genes (5): YWHAE CDC6 SCRG1 ABL1 TUBD1

Column: oncotarget-08-76305-s003.xlsx-Sheet1-MAPK13
Caption: gene sets in GSEA to confirm the enrichment of G2/M checkpoint or related process (**Supplementary Table 2**)
Genes (5): DTYMK DYNC1I2 PYCR1 PCMT1 TRAIP

Column: oncotarget-08-76305-s003.xlsx-Sheet1-NR5A2
Caption: gene sets in GSEA to confirm the enrichment of G2/M checkpoint or related process (**Supplementary Table 2**)
Genes (5): HINT3 PDGFC SESN2 CDC27 HSP90AA1

Column: oncotarget-08-76305-s003.xlsx-Sheet1-PLAG1
Caption: gene sets in GSEA to confirm the enrichment of G2/M checkpoint or related process (**Supplementary Table 2**)
Genes (5): NIPBL HCK CEP43 SPSB2 BARD1

Column: oncotarget-08-76305-s003.xlsx-Sheet1-MCM4
Caption: gene sets in GSEA to confirm the enrichment of G2/M checkpoint or related process (**Supplementary Table 2**)
Genes (5): GFI1 AURKA ATF5 HP1BP3 CDC25A

Column: oncotarget-08-76305-s003.xlsx-Sheet1-VCAM1
Caption: gene sets in GSEA to confirm the enrichment of G2/M checkpoint or related process (**Supplementary Table 2**)
Genes (5): NCOA5 PDE8B AKAP8L ODC1 PSMA3

Column: oncotarget-08-76305-s003.xlsx-Sheet1-YWHAH
Caption: gene sets in GSEA to confirm the enrichment of G2/M checkpoint or related process (**Supplementary Table 2**)
Genes (5): CDC16 PTBP2 KDM8 FGB XPO1

Column: oncotarget-08-76305-s003.xlsx-Sheet1-AHI1
Caption: gene sets in GSEA to confirm the enrichment of G2/M checkpoint or related process (**Supplementary Table 2**)
Genes (5): AJUBA SFPQ TMPRSS4 CCNF H3C8

Column: oncotarget-08-76305-s003.xlsx-Sheet1-SMARCB1
Caption: gene sets in GSEA to confirm the enrichment of G2/M checkpoint or related process (**Supplementary Table 2**)
Genes (5): GAS2L3 CCL20 MAPK1 TMPO PLK1

Column: oncotarget-08-76305-s003.xlsx-Sheet1-CDKN2D
Caption: gene sets in GSEA to confirm the enrichment of G2/M checkpoint or related process (**Supplementary Table 2**)
Genes (5): ASRGL1 JPT1 PML NEDD1 STAR

Column: oncotarget-08-76305-s003.xlsx-Sheet1-USP16
Caption: gene sets in GSEA to confirm the enrichment of G2/M checkpoint or related process (**Supplementary Table 2**)
Genes (5): POLQ SMOC2 KMT5A DNM2 NEK2

Column: oncotarget-08-76305-s003.xlsx-Sheet1-GOT1
Caption: gene sets in GSEA to confirm the enrichment of G2/M checkpoint or related process (**Supplementary Table 2**)
Genes (5): FOS CALM2 HIPK2 ZNF581 SLC38A1

Column: oncotarget-08-76305-s003.xlsx-Sheet1-PAK6
Caption: gene sets in GSEA to confirm the enrichment of G2/M checkpoint or related process (**Supplementary Table 2**)
Genes (5): TUBG1 WWTR1 ARHGAP19 CD3G MYBL2

Column: oncotarget-08-76305-s003.xlsx-Sheet1-CENPF
Caption: gene sets in GSEA to confirm the enrichment of G2/M checkpoint or related process (**Supplementary Table 2**)
Genes (5): CEP63 HACD3 TROAP CEBPG DHX8

Column: oncotarget-08-76305-s003.xlsx-Sheet1-DZIP3
Caption: gene sets in GSEA to confirm the enrichment of G2/M checkpoint or related process (**Supplementary Table 2**)
Genes (5): CUL3 OGFRL1 NOP53 STK17B PPP1R12A

Column: oncotarget-08-76305-s003.xlsx-Sheet1-AURKA
Caption: gene sets in GSEA to confirm the enrichment of G2/M checkpoint or related process (**Supplementary Table 2**)
Genes (5): CALR OGDHL MAPK14 CDC25C CCNB1

Column: oncotarget-08-76305.nxml--Upstream_regulator
Caption: (TFs) were predicted to be activated and 6TFs be inhibited as shown in Table **1**  Upstream regulator analysis of differentially expressed genes in the early stage of HCCIRF3IRF7NLRC5HOXA10IRF5SATB1FOXO1TP53HNF1AHMGA1TRIM24IRF4ELK1
Genes (13): ELK1 SATB1 IRF7 IRF3 FOXO1 HOXA10 TRIM24 TP53 NLRC5 IRF5 HNF1A HMGA1 IRF4
